Paper: PMC7826987
Gene lists read by software from the paper's tables and supplementary files (Rummagene). Names were converted to human gene symbols, whatever the organism studied; row order is not kept.

Column: jcm-10-00194.nxml--Antibodies_and_Dyes
Caption: CD45, CD57, CD62L, CD127 (BD); CD56, NKG2D, NKp46; FoxP3; CD25 (refer to Appendix A **Table A1**)  Antibodies used in this studyCD3CD4CD8CD14CD16CD19CD25CD45CD56CD57CD62LCD64CD127CD314 (NKG2D)CD335 (NKp46)FoxP3FVD7AAD
Genes (10): SELL, NCAM1, PTPRC, CD8A, IL7R, B3GAT1, FCGR1A, CD19, CD4, CD14
